Gene lists read by software from the paper's tables and supplementary files (Rummagene). Names were converted to human gene symbols, whatever the organism studied; row order is not kept.

Genes (5): IFI44, IDO1, BATF2, GBP7, IRF7
Column: v1.xml-Table_1-Unnamed_0

Paper: PMC6424612
